Source: Rummagene, which extracts columns of genes from supplementary tables. Genes are given as human symbols even where the study used another organism, and not in the table's order.

Genes (392): ABL1, ABL2, ACVR1B, ADAMTS16, ADNP, AFDN, AFF2, AIP, AJUBA, AKAP9, AKT1, AKT2, AKT3, ALK, ALKBH6, AMER1, ANGPT2, ANK3, APC, APOB, AR, ARHGAP35, ARID1A, ARID1B, ARID2, ARID5B, ASXL2, ATM, ATRNL1, ATRX, AXIN2, AXL, BAP1, BARD1, BCLAF1, BCOR, BLK, BLM, BMPR1A, BRAF, BRCA1, BRCA2, BRIP1, BUB1B, CACNA1S, CAP2, CASP8, CBFB, CCDC6, CCL2, CCN2, CCND1, CCND3, CCR4, CD22, CD248, CD33, CD38, CD3E, CD3G, CD4, CD40, CD52, CD70, CD74, CDC27, CDC73, CDH1, CDK4, CDKN1B, CDKN1C, CDKN2A, CDKN2B, CEBPA, CENPF, CEP57, CHD4, CHEK2, CMYA5, COL6A3, CRB1, CREBBP, CSF1R, CSMD3, CTCF, CTLA4, CTNNB1, CUL3, CUX1, CYLD, DDB2, DDR1, DDR2, DIAPH1, DICER1, DIS3L2, DLL4, DMD, DNER, DNMT3A, DSCAM, DYNC1H1, EGFL7, EGFR, EIF2S2, ELF3, EP300, EPCAM, EPHA2, EPHB2, ERBB2, ERBB3, ERBB4, ERCC2, ERCC3, ERCC4, ERCC5, ESR1, EXT1, EXT2, EZH2, EZR, FAM135B, FANCA, FANCB, FANCC, FANCD2, FANCE, FANCF, FANCG, FANCI, FANCL, FANCM, FAT1, FBXW7, FES, FGFR1, FGFR2, FGFR3, FGFR4, FGR, FH, FLCN, FLT1, FLT3, FLT4, FNTA, FOXA1, FOXQ1, FRK, FUBP1, FYN, FZD7, GATA1, GATA2, GATA3, GNAS, GNPTAB, GOT1, GPC3, GPNMB, GPR149, GRM1, HCK, HEATR5B, HGF, HLA-A, HLA-B, HLA-DRB5, HNF1A, HRAS, HSPG2, ICAM1, IDH1, IDH2, IGF1R, IGSF10, IL12A, IL12B, IL1B, IL23A, IL2RA, IL2RB, IL6R, ING1, INPPL1, IPO7, IRF6, ITGA4, ITGAL, ITGAV, ITK, JAK1, JAK2, JAK3, KDM6A, KDR, KEAP1, KIT, KLHL8, KMT2A, KMT2C, KRAS, L3MBTL4, LCK, LCP1, LRP1B, LRRC7, LTK, LYN, MADD, MAP2, MAP2K1, MAP2K4, MAP3K1, MAP3K10, MAP3K13, MAP3K4, MAP4K3, MAPK1, MAX, MBD1, MBTPS1, MDN1, MEN1, MET, MGA, MICAL2, MLH1, MLIP, MORC4, MS4A1, MSH2, MSH6, MSLN, MST1R, MTOR, MUC1, MUC16, MUTYH, MXRA5, MYB, MYCN, MYH2, MYH9, NBN, NBPF1, NCAM1, NCOR1, NCOR2, NEB, NF1, NF2, NFE2L2, NGF, NOTCH1, NOTCH2, NOTCH3, NOTCH4, NR1I2, NRAS, NSD1, NTN4, NTRK1, NTRK2, NTRK3, OTUD7A, PALB2, PARP1, PCBP1, PDCD1, PDGFRA, PDGFRB, PHOX2B, PIGF, PIK3CA, PIK3CB, PIK3CD, PIK3CG, PIK3R1, PLK1, PMS1, PMS2, POLE, PPM1D, PPP2R1A, PPP2R5C, PRF1, PRKAR1A, PRKCB, PRKCE, PRKCG, PRKCH, PRKCQ, PSMB5, PSMC3IP, PTCH1, PTEN, PTK2, PTPN11, PTPRD, RAC1, RAD51C, RAD51D, RAF1, RASA1, RB1, RBM10, RECQL4, RET, RHBDF2, RHOA, RIT1, ROS1, RPS6KC1, RSBN1L, RUNX1, RUNX3, RXRA, SACS, SBDS, SDHAF2, SDHB, SDHC, SDHD, SELP, SF3B1, SGK1, SIRT1, SIRT4, SLAMF7, SLC1A3, SLC44A3, SLC4A5, SLX4, SMAD2, SMAD4, SMARCA4, SMARCB1, SMO, SNX25, SOS1, SOX17, SPOP, SRC, STAG2, STAT5B, STK11, STX2, SUFU, TAP1, TBC1D1, TBL1XR1, TBX3, TCF7L2, TCP11L2, TEK, TGFB2, TGFB3, TGFBR2, TMEM127, TNFRSF10A, TNFRSF10B, TNFRSF11A, TNFRSF12A, TNFRSF8, TNFRSF9, TNFSF13B, TP53, TPX2, TRIM23, TRPC1, TSC1, TSC2, TTLL9, TXNDC8, U2AF1, USH2A, VEGFA, VEGFB, VHL, WRN, WT1, XPA, XPC, YES1, ZFHX3, ZHX2, ZNF471, ZNF620, ZNF750, ZRANB3
Column: 13073_2021_897_MOESM3_ESM.xlsx-Table_S1-Table_S1_Gene_panels_used_in_the_t-NGS_analysis
Caption: home-made panels of genes selected for their involvement in cancers were used (Additional file **3**)  Additional file 3: Supplementary Tables. Contains eight Supplementary Tables regarding gene lists, patients’ characteristics, univariate analyses, efficacy results, and pan-cancer HRD rates

Genes (492): ABL1, ABL2, ABRAXAS1, ACVR1B, ADAMTS16, ADNP, AFDN, AFF2, AIP, AJUBA, AKAP9, AKT1, AKT2, AKT3, ALK, ALKBH6, AMER1, ANGPT2, ANK3, APC, APOB, AR, ARHGAP35, ARID1A, ARID1B, ARID2, ARID5B, ASXL1, ASXL2, ASXL3, ATM, ATR, ATRIP, ATRNL1, ATRX, AXIN2, AXL, BAP1, BARD1, BCLAF1, BCOR, BLK, BLM, BMPR1A, BRAF, BRCA1, BRCA2, BRIP1, BUB1B, CACNA1S, CAP2, CASP8, CBFB, CCDC6, CCL2, CCN2, CCND1, CCND3, CCR4, CD22, CD248, CD33, CD38, CD3E, CD3G, CD4, CD40, CD52, CD70, CD74, CDC27, CDC73, CDH1, CDK4, CDKN1B, CDKN1C, CDKN2A, CDKN2B, CEBPA, CENPF, CEP57, CHD4, CHEK1, CHEK2, CMYA5, COL6A3, CRB1, CREBBP, CSF1R, CSMD3, CTCF, CTLA4, CTNNA1, CTNNB1, CUL3, CUX1, CYLD, DAXX, DDB2, DDR1, DDR2, DIAPH1, DICER1, DIS3L2, DLL4, DMD, DNA2, DNER, DNMT3A, DSCAM, DYNC1H1, EGFL7, EGFR, EIF2S2, ELF3, EME1, EME2, EP300, EPCAM, EPHA2, EPHB2, ERBB2, ERBB3, ERBB4, ERBIN, ERCC1, ERCC2, ERCC3, ERCC4, ERCC5, ESR1, EXO1, EXT1, EXT2, EZH2, EZR, FAM135B, FANCA, FANCB, FANCC, FANCD2, FANCE, FANCF, FANCG, FANCI, FANCL, FANCM, FAT1, FBXW7, FEN1, FES, FGFR1, FGFR2, FGFR3, FGFR4, FGR, FH, FLCN, FLT1, FLT3, FLT4, FNTA, FOXA1, FOXQ1, FRK, FUBP1, FYN, FZD7, GALNT12, GATA1, GATA2, GATA3, GEN1, GNAS, GNPTAB, GOT1, GPC3, GPNMB, GPR149, GREM1, GRM1, H2AX, H3-3A, HCK, HEATR5B, HGF, HNF1A, HOXB13, HRAS, HSPG2, HUS1, ICAM1, IDH1, IDH2, IGF1R, IGSF10, IL12A, IL12B, IL1B, IL23A, IL2RA, IL2RB, IL6R, ING1, INO80, INPPL1, IPO7, IRF6, ITGA4, ITGAL, ITGAV, ITK, JAK1, JAK2, JAK3, KDM6A, KDR, KEAP1, KIT, KLHL8, KMT2A, KMT2C, KRAS, L3MBTL3, L3MBTL4, LCK, LCP1, LIG1, LIG3, LIG4, LRP1B, LRRC1, LRRC7, LTK, LYN, MADD, MAP2, MAP2K1, MAP2K4, MAP3K1, MAP3K10, MAP3K13, MAP3K4, MAP4K3, MAPK1, MAX, MBD1, MBTPS1, MDC1, MDN1, MEN1, MET, MGA, MICAL2, MINK1, MITF, MLH1, MLH3, MLIP, MMS22L, MORC4, MRE11, MS4A1, MSH2, MSH3, MSH6, MSLN, MST1R, MTOR, MUC1, MUS81, MUTYH, MXRA5, MYB, MYCN, MYH2, MYH9, NBN, NBPF1, NCAM1, NCOR1, NCOR2, NEB, NF1, NF2, NFE2L2, NGF, NHEJ1, NOTCH1, NOTCH2, NOTCH3, NOTCH4, NR1I2, NRAS, NSD1, NSMCE1, NSMCE2, NSMCE4A, NTN4, NTRK1, NTRK2, NTRK3, OTUD7A, PALB2, PARP1, PARP2, PARP3, PARP4, PARP9, PCBP1, PCNA, PDCD1, PDGFRA, PDGFRB, PHOX2B, PIF1, PIGF, PIK3CA, PIK3CB, PIK3CD, PIK3CG, PIK3R1, PLK1, PMS1, PMS2, POLA1, POLD1, POLD2, POLD3, POLD4, POLE, PPM1D, PPP2R1A, PPP2R5C, PRF1, PRICKLE1, PRICKLE2, PRKAR1A, PRKCB, PRKCE, PRKCG, PRKCH, PRKCQ, PRKDC, PRSS1, PSMB5, PSMC3IP, PTCH1, PTEN, PTK2, PTK7, PTPN11, PTPRD, RAC1, RAD1, RAD17, RAD18, RAD50, RAD51, RAD51AP1, RAD51B, RAD51C, RAD51D, RAD52, RAD54B, RAD54L, RAD9A, RAD9B, RAF1, RASA1, RB1, RBBP8, RBM10, RECQL, RECQL4, RECQL5, RET, REV1, REV3L, RFC1, RFC2, RFC3, RFC4, RFC5, RHBDF2, RHOA, RIT1, ROR1, ROR2, ROS1, RPA1, RPA2, RPA3, RPA4, RPS6KC1, RSBN1L, RTEL1, RUNX1, RUNX2, RUNX3, RXRA, SACS, SBDS, SCRIB, SDHA, SDHAF2, SDHB, SDHC, SDHD, SELP, SF3B1, SGK1, SIRT1, SIRT4, SLAMF7, SLC1A3, SLC44A3, SLC4A5, SLX1A, SLX4, SMAD2, SMAD4, SMARCA4, SMARCA5, SMARCAD1, SMARCB1, SMO, SNX25, SOS1, SOX17, SPOP, SRC, STAG2, STAT3, STAT5B, STK11, STX2, SUFU, TAP1, TBC1D1, TBL1XR1, TBX3, TCF7L2, TCP11L2, TDP1, TEK, TERT, TGFB2, TGFB3, TGFBR2, TMEM127, TNFRSF10A, TNFRSF10B, TNFRSF11A, TNFRSF12A, TNFRSF8, TNFRSF9, TNFSF13B, TP53, TPX2, TRIM23, TRPC1, TSC1, TSC2, TTLL9, TXNDC8, U2AF1, USH2A, VANGL1, VANGL2, VEGFA, VEGFB, VHL, WRN, WT1, XPA, XPC, XRCC1, XRCC2, XRCC3, XRCC4, XRCC5, XRCC6, YES1, ZFHX3, ZHX2, ZNF471, ZNF620, ZNF703, ZNF750, ZNRF3, ZRANB3
Column: 13073_2021_897_MOESM3_ESM.xlsx-Table_S1-Unnamed_1

Genes (557): ABL1, ABL2, ABRAXAS1, ACVR1B, ADAMTS16, ADNP, AFDN, AFF2, AIP, AJUBA, AKAP9, AKT1, AKT2, AKT3, ALK, ALKBH6, AMER1, ANGPT2, ANK3, APC, APOB, AR, ARHGAP35, ARID1A, ARID1B, ARID2, ARID5B, ASXL1, ASXL2, ASXL3, ATM, ATR, ATRIP, ATRNL1, ATRX, AXIN1, AXIN2, AXL, BABAM1, BAP1, BARD1, BCLAF1, BCOR, BLK, BLM, BMPR1A, BRAF, BRCA1, BRCA2, BRIP1, BUB1B, CACNA1S, CAP2, CASP8, CBFB, CBLB, CCDC6, CCL2, CCN2, CCND1, CCND2, CCND3, CCNE1, CCR4, CD22, CD248, CD33, CD38, CD3E, CD3G, CD4, CD40, CD52, CD70, CD74, CDC27, CDC73, CDH1, CDK12, CDK4, CDK6, CDKN1B, CDKN1C, CDKN2A, CDKN2B, CDKN2C, CEBPA, CENPF, CEP57, CHD4, CHEK1, CHEK2, CIC, CMYA5, CNOT3, COL6A3, CRB1, CREBBP, CSF1R, CSMD3, CTCF, CTLA4, CTNNA1, CTNNB1, CUL3, CUX1, CYLD, DAXX, DDB2, DDR1, DDR2, DIAPH1, DICER1, DIS3L2, DLL4, DMD, DNA2, DNER, DNMT1, DNMT3A, DNMT3B, DSCAM, DYNC1H1, ECT2L, EGFL7, EGFR, EIF1AX, EIF2S2, ELF3, EME1, EME2, EP300, EPCAM, EPHA2, EPHA3, EPHA5, EPHB2, ERBB2, ERBB3, ERBB4, ERBIN, ERCC1, ERCC2, ERCC3, ERCC4, ERCC5, ESR1, EXO1, EXT1, EXT2, EZH2, EZR, FAM135B, FANCA, FANCB, FANCC, FANCD2, FANCE, FANCF, FANCG, FANCI, FANCL, FANCM, FAT1, FBXW7, FEN1, FES, FGFR1, FGFR2, FGFR3, FGFR4, FGR, FH, FLCN, FLT1, FLT3, FLT4, FNTA, FOXA1, FOXP1, FOXQ1, FRK, FUBP1, FYN, FZD7, GALNT12, GATA1, GATA2, GATA3, GATA6, GEN1, GNAS, GNPTAB, GOT1, GPC3, GPNMB, GPR149, GREM1, GRM1, H2AX, H3-3A, HCK, HEATR5B, HGF, HNF1A, HOXB13, HRAS, HSPG2, HUS1, ICAM1, IDH1, IDH2, IGF1R, IGSF10, IL12A, IL12B, IL1B, IL23A, IL2RA, IL2RB, IL6R, ING1, INO80, INPPL1, IPO7, IRF6, ITGA4, ITGAL, ITGAV, ITK, JAK1, JAK2, JAK3, KDM5C, KDM6A, KDR, KEAP1, KIT, KLF4, KLHL8, KMT2A, KMT2B, KMT2C, KRAS, L3MBTL3, L3MBTL4, LCK, LCP1, LIG1, LIG3, LIG4, LRP1B, LRRC1, LRRC7, LTK, LYN, MAD2L2, MADD, MAP2, MAP2K1, MAP2K2, MAP2K4, MAP3K1, MAP3K10, MAP3K13, MAP3K4, MAP3K9, MAP4K3, MAPK1, MAX, MBD1, MBTPS1, MDC1, MDM2, MDN1, MECOM, MED12, MED23, MEN1, MET, MGA, MICAL2, MINK1, MITF, MLH1, MLH3, MLIP, MMS22L, MORC4, MRE11, MS4A1, MSH2, MSH3, MSH6, MSLN, MST1R, MTOR, MTUS1, MUC1, MUS81, MUTYH, MXRA5, MYB, MYC, MYCL, MYCN, MYH2, MYH9, NAV3, NBN, NBPF1, NCAM1, NCOR1, NCOR2, NEB, NF1, NF2, NFE2L2, NGF, NHEJ1, NKX2-1, NOTCH1, NOTCH2, NOTCH3, NOTCH4, NR1I2, NRAS, NSD1, NSMCE1, NSMCE2, NSMCE4A, NTN4, NTRK1, NTRK2, NTRK3, OTUD7A, PALB2, PARD3, PARP1, PARP2, PARP3, PARP4, PARP9, PBRM1, PCBP1, PCNA, PDCD1, PDGFRA, PDGFRB, PHF6, PHOX2B, PIF1, PIGF, PIK3CA, PIK3CB, PIK3CD, PIK3CG, PIK3R1, PINK1, PLK1, PMS1, PMS2, POLA1, POLD1, POLD2, POLD3, POLD4, POLE, POLQ, PPM1D, PPP2R1A, PPP2R5C, PRDM1, PREX2, PRF1, PRICKLE1, PRICKLE2, PRKAR1A, PRKCB, PRKCE, PRKCG, PRKCH, PRKCQ, PRKDC, PRSS1, PSMB5, PSMC3IP, PTCH1, PTCH2, PTEN, PTK2, PTK7, PTPN11, PTPRD, RAC1, RAD1, RAD17, RAD18, RAD50, RAD51, RAD51AP1, RAD51B, RAD51C, RAD51D, RAD52, RAD54B, RAD54L, RAD9A, RAD9B, RAF1, RASA1, RB1, RBBP8, RBM10, RECQL, RECQL4, RECQL5, RET, REV1, REV3L, RFC1, RFC2, RFC3, RFC4, RFC5, RHBDF2, RHOA, RIF1, RIT1, RNF43, RNF8, ROBO1, ROBO2, ROR1, ROR2, ROS1, RPA1, RPA2, RPA3, RPA4, RPL22, RPS6KC1, RSBN1L, RTEL1, RUNX1, RUNX2, RUNX3, RXRA, SACS, SBDS, SCRIB, SDHA, SDHAF2, SDHB, SDHC, SDHD, SELP, SETD2, SF3B1, SGK1, SIRT1, SIRT4, SLAMF7, SLC1A3, SLC44A3, SLC4A5, SLIT2, SLX1A, SLX4, SMAD2, SMAD4, SMARCA4, SMARCA5, SMARCAD1, SMARCAL1, SMARCB1, SMO, SNX25, SOS1, SOX17, SOX9, SPEN, SPOP, SRC, STAG2, STAT3, STAT5B, STK11, STX2, SUFU, TAF1, TAP1, TBC1D1, TBL1XR1, TBX3, TCF7L2, TCP11L2, TDP1, TEK, TERT, TET1, TET2, TET3, TGFB2, TGFB3, TGFBR2, TMEM127, TNFRSF10A, TNFRSF10B, TNFRSF11A, TNFRSF12A, TNFRSF8, TNFRSF9, TNFSF13B, TP53, TP53BP1, TPX2, TRIM23, TRPC1, TSC1, TSC2, TTLL9, TXNDC8, U2AF1, UBE2N, UIMC1, USH2A, USP9X, VANGL1, VANGL2, VEGFA, VEGFB, VHL, WEE1, WRN, WT1, XBP1, XPA, XPC, XRCC1, XRCC2, XRCC3, XRCC4, XRCC5, XRCC6, YES1, ZFHX3, ZFP36L1, ZHX2, ZMYND10, ZNF217, ZNF471, ZNF620, ZNF703, ZNF750, ZNRF3, ZRANB3
Column: 13073_2021_897_MOESM3_ESM.xlsx-Table_S1-Unnamed_2

Genes (792): ABL1, ABL2, ABRAXAS1, ACVR1, ACVR1B, ACVR2A, ADAMTS16, ADNP, AFDN, AFF2, AIP, AJUBA, AKAP9, AKT1, AKT2, AKT3, ALDOA, ALK, ALKBH6, ALOX12B, AMER1, ANGPT2, ANK3, ANKRD11, APC, APOB, AR, ARAF, ARG1, ARHGAP35, ARID1A, ARID1B, ARID2, ARID5B, ASXL1, ASXL2, ASXL3, ATM, ATR, ATRIP, ATRNL1, ATRX, AURKA, AURKB, AXIN1, AXIN2, AXL, B2M, BABAM1, BAP1, BARD1, BBC3, BCL10, BCL2, BCL2L1, BCL2L11, BCL6, BCLAF1, BCOR, BIRC3, BIVM-ERCC5, BLK, BLM, BMPR1A, BOLA2, BOLA2B, BORCS8-MEF2B, BRAF, BRCA1, BRCA2, BRD4, BRIP1, BTK, BUB1B, C3orf70, CACNA1S, CALR, CAP2, CARD11, CASP8, CBFB, CBL, CBLB, CCDC107, CCDC6, CCL2, CCN2, CCND1, CCND2, CCND3, CCNE1, CCR4, CD22, CD248, CD274, CD276, CD33, CD38, CD3E, CD3G, CD4, CD40, CD52, CD70, CD74, CD79A, CD79B, CDC27, CDC73, CDH1, CDK12, CDK4, CDK6, CDK8, CDKN1A, CDKN1B, CDKN1C, CDKN2A, CDKN2B, CDKN2C, CEBPA, CENPA, CENPF, CEP57, CHD4, CHEK1, CHEK2, CHURC1-FNTB, CIC, CMYA5, CNOT3, COL6A3, COP1, CRB1, CREBBP, CRKL, CRLF2, CSF1R, CSF3R, CSMD3, CTCF, CTLA4, CTNNA1, CTNNB1, CUL3, CUX1, CXCR4, CYLD, DAXX, DCUN1D1, DDB2, DDR1, DDR2, DHFR, DIAPH1, DIAPH2, DICER1, DIS3, DIS3L2, DLL4, DMD, DNA2, DNAJB1, DNER, DNMT1, DNMT3A, DNMT3B, DOT1L, DSCAM, DYNC1H1, E2F3, ECT2L, EED, EGFL7, EGFR, EIF1AX, EIF2S2, EIF4A2, EIF4E, ELF3, ELOC, EME1, EME2, EP300, EPCAM, EPHA2, EPHA3, EPHA5, EPHA6, EPHA7, EPHB1, EPHB2, ERBB2, ERBB3, ERBB4, ERBIN, ERCC1, ERCC2, ERCC3, ERCC4, ERCC5, ERG, ERRFI1, ESR1, ETV1, ETV6, EWSR1, EXO1, EXT1, EXT2, EZH2, EZR, FAM135B, FAM20A, FANCA, FANCB, FANCC, FANCD2, FANCD2OS, FANCE, FANCF, FANCG, FANCI, FANCL, FANCM, FAT1, FBXO11, FBXW7, FEN1, FES, FGF19, FGF3, FGF4, FGFR1, FGFR2, FGFR3, FGFR4, FGR, FH, FLCN, FLT1, FLT3, FLT4, FNTA, FNTB, FOXA1, FOXL2, FOXO1, FOXP1, FOXQ1, FRK, FSBP, FUBP1, FYN, FZD7, GALNT12, GATA1, GATA2, GATA3, GATA6, GEN1, GLI1, GNA11, GNAQ, GNAS, GNPTAB, GOT1, GPC3, GPNMB, GPR149, GPS2, GPSM3, GREM1, GRIN2A, GRM1, GSK3B, H1-2, H2AX, H2BC5, H3-3A, H3-3B, H3-4, H3-5, H3C1, H3C10, H3C11, H3C12, H3C13, H3C14, H3C15, H3C2, H3C3, H3C4, H3C6, H3C7, H3C8, HCK, HEATR5B, HFE, HGF, HLA-A, HNF1A, HOXB13, HRAS, HSPG2, HUS1, ICAM1, ICOSLG, ID3, IDH1, IDH2, IFNGR1, IGF1, IGF1R, IGF2, IGSF10, IKBKE, IKZF1, IL10, IL12A, IL12B, IL1B, IL23A, IL2RA, IL2RB, IL6R, IL7R, ING1, INHA, INHBA, INO80, INPP4A, INPP4B, INPPL1, INS-IGF2, INSR, INSRR, IP6K1, IPO7, IRF4, IRF6, IRS1, IRS2, ITGA4, ITGAL, ITGAV, ITK, JAK1, JAK2, JAK3, JUN, KDM5A, KDM5C, KDM6A, KDR, KEAP1, KIT, KLC1, KLF4, KLHL8, KMT2A, KMT2B, KMT2C, KMT2D, KRAS, L3MBTL3, L3MBTL4, LATS1, LATS2, LCK, LCP1, LDLRAD2, LEPROTL1, LIG1, LIG3, LIG4, LMO1, LRP1B, LRRC1, LRRC7, LTK, LYN, MAD2L2, MADD, MALT1, MAP2, MAP2K1, MAP2K2, MAP2K4, MAP3K1, MAP3K10, MAP3K13, MAP3K14, MAP3K4, MAP3K9, MAP4K3, MAPK1, MAPK3, MAPK4, MAX, MBD1, MBTPS1, MCL1, MCPH1, MDC1, MDM2, MDM4, MDN1, MECOM, MED12, MED12L, MED23, MEF2B, MEN1, MET, MFSD11, MGA, MICAL2, MINK1, MITF, MLH1, MLH3, MLIP, MLX, MORC4, MPL, MRE11, MS4A1, MSH2, MSH3, MSH6, MSLN, MST1, MST1R, MTOR, MTUS1, MUC1, MUS81, MUTYH, MXRA5, MYB, MYC, MYCL, MYCN, MYD88, MYH2, MYH9, MYOD1, NAB2, NAV3, NBN, NBPF1, NCAM1, NCOA3, NCOR1, NCOR2, NEB, NEGR1, NF1, NF2, NFE2L2, NFKBIA, NGF, NHEJ1, NKX2-1, NKX3-1, NOTCH1, NOTCH2, NOTCH3, NOTCH4, NPM1, NR1I2, NRAS, NSD1, NSMCE1, NSMCE2, NSMCE4A, NTN4, NTRK1, NTRK2, NTRK3, NUP93, NUTM1, OTUD7A, OXSR1, PACRG, PAK1, PAK5, PAK6, PALB2, PARD3, PARP1, PARP2, PARP3, PARP4, PARP9, PAX5, PAX8, PBRM1, PCBP1, PCNA, PDCD1, PDGFRA, PDGFRB, PDPK1, PGR, PHF6, PHOX2B, PIF1, PIGF, PIK3C2G, PIK3C3, PIK3CA, PIK3CB, PIK3CD, PIK3CG, PIK3R1, PIK3R2, PIK3R3, PIM1, PINK1, PLCG2, PLK1, PLK2, PMAIP1, PMS1, PMS2, PNRC1, POLA1, POLD1, POLD2, POLD3, POLD4, POLE, POLG, POLQ, POLR1G, PPM1D, PPP2R1A, PPP2R5C, PPP6C, PRDM1, PREX2, PRF1, PRICKLE1, PRICKLE2, PRKACA, PRKAR1A, PRKCB, PRKCE, PRKCG, PRKCH, PRKCQ, PRKDC, PRKN, PRSS1, PSMB5, PSMC3IP, PTCH1, PTCH2, PTEN, PTK2, PTK7, PTPN11, PTPRD, PTPRS, PTPRT, PYROXD1, RAB35, RAC1, RAC2, RAD1, RAD17, RAD18, RAD21, RAD50, RAD51, RAD51AP1, RAD51B, RAD51C, RAD51D, RAD52, RAD54B, RAD54L, RAD9A, RAD9B, RAF1, RARA, RASA1, RB1, RBBP8, RBM10, RECQL, RECQL4, RECQL5, REL, RET, REV1, REV3L, RFC1, RFC2, RFC3, RFC4, RFC5, RHBDF2, RHEB, RHOA, RHOQ, RICTOR, RIF1, RIPK4, RIT1, RNF43, RNF8, ROBO1, ROBO2, ROR1, ROR2, ROS1, RPA1, RPA2, RPA3, RPA4, RPL22, RPS6KA4, RPS6KB2, RPS6KC1, RPTOR, RSBN1L, RTEL1, RUNX1, RUNX2, RUNX3, RXRA, RYBP, SACS, SBDS, SCRIB, SDCCAG8, SDHA, SDHAF2, SDHB, SDHC, SDHD, SELP, SETD2, SF3B1, SGK1, SH2B3, SH2D1A, SH2D2A, SHQ1, SIK1, SIRT1, SIRT4, SLAMF7, SLC1A3, SLC44A3, SLC4A5, SLIT2, SLX1A, SLX1B, SLX4, SMAD2, SMAD3, SMAD4, SMARCA2, SMARCA4, SMARCA5, SMARCAD1, SMARCAL1, SMARCB1, SMARCD1, SMO, SNAPC5, SNX25, SOCS1, SOS1, SOX17, SOX2, SOX9, SPEN, SPOP, SRC, SRSF2, STAG2, STAT3, STAT5A, STAT5B, STAT6, STK11, STK40, STX2, SUFU, SUPT3H, SUZ12, SYK, SYNE1, TAF1, TAOK1, TAP1, TBC1D1, TBC1D12, TBCD, TBL1XR1, TBX3, TCF3, TCF7L2, TCP11L2, TDP1, TEK, TENT5C, TERT, TET1, TET2, TET3, TFE3, TGFB2, TGFB3, TGFBR1, TGFBR2, TMEM127, TMPRSS2, TNFAIP3, TNFRSF10A, TNFRSF10B, TNFRSF11A, TNFRSF12A, TNFRSF14, TNFRSF8, TNFRSF9, TNFSF13B, TOE1, TOP1, TP53, TP53BP1, TP63, TPX2, TRAF2, TRAF7, TREX1, TRIM23, TRPC1, TSC1, TSC2, TSHR, TSPAN1, TTLL9, TXNDC8, U2AF1, UBE2N, UBXN11, UIMC1, USH2A, USP9X, VANGL1, VANGL2, VEGFA, VEGFB, VHL, VRK2, VTCN1, WEE1, WRN, WT1, XBP1, XIAP, XPA, XPC, XPO1, XRCC1, XRCC2, XRCC3, XRCC4, XRCC5, XRCC6, YAP1, YES1, ZFHX3, ZFP36L1, ZHX2, ZMYND10, ZNF143, ZNF217, ZNF276, ZNF471, ZNF620, ZNF703, ZNF750, ZNRF3, ZRANB3, ZRSR2
Column: 13073_2021_897_MOESM3_ESM.xlsx-Table_S1-Unnamed_3

Paper: PMC8132379
